Paper: PMC6579518
Gene lists read by software from the paper's tables and supplementary files (Rummagene). Names were converted to human gene symbols, whatever the organism studied; row order is not kept.

Column: elife-44904-supp1.docx-1-Components
Caption: supplement 1B, cryo-EM analysis (Figure 1A, Figure 1—figure supplement 1C–F, Figure 1—figure supplements 2–4, **Supplementary file 1A, B**)  Data collection, model refinement and validation (A), and summary of modelled ribosomal proteins, assembly factors and rRNA (B)
Genes (39): RPL8 RPL4 RPL19 RPL9 RPL26 RPL35 RPL29 RPL3 RPL35A RPL23A RPL36 RPL10 RPL32 RPL39 RPL14 RPL7A RPL36A RPL34 RPL5 RPL31 RPL38 RPL7 RPL17 RPL18 RPL15 RPL27 RPL27A RPL21 RPL30 RPL37 RPL10A RPL23 RPL11 RPL13 RPL13A RPL6 RPL37A RPL22 RPL18A
